Gene lists read by software from the paper's tables and supplementary files (Rummagene). Names were converted to human gene symbols, whatever the organism studied; row order is not kept.

Genes (16): CLDN19, CLIC6, HTR2C, F5, WIF1, VWA5B1, CXCL14, COLEC12, WFIKKN2, UBXN10, CCNO, KRT8, ABCA4, SOD3, CLDN3, LAMC3
Column: JNE-38-e70332-s001.pdf-18-symbol

Genes (15): F5, COL14A1, COL1A2, GDF10, SPAG6, SOD3, CXCL14, WIF1, UBXN10, COL1A1, VWA5B1, TMEM72, IGFBP7, CLDN1, WFIKKN2
Column: JNE-38-e70332-s001.pdf-21-symbol

Genes (5): RBM47, PRRX1, CCNO, CFAP45, GALNT5
Column: JNE-38-e70332-s001.pdf-22-symbol

Paper: PMC13811729
